Paper: PMC10798881
Source: Rummagene, which extracts columns of genes from supplementary tables. Genes are given as human symbols even where the study used another organism, and not in the table's order.

Column: 41390_2023_Article_2767.nxml-Table_2-Sex_age_at_WES
Genes (14): ATP1A3 ATP7A CHD2 DNM2 ERCC8 GDAP1 MECP2 PDHA1 PURA PYCR2 SLC2A1 TRIT1 UPF3B ZNHIT3

Column: 41390_2023_Article_2767.nxml-Table_2-Gene
Genes (5): ADCY5 AR ATP1A2 SLC1A4 SPAST

Column: 41390_2023_Article_2767.nxml-Table_3-Gene
Genes (8): ATP7A CHD2 PURA PYCR2 SLC1A4 SPAST TRIT1 UPF3B

Column: 41390_2023_2767_MOESM1_ESM.pdf-3-Reference_genome
Genes (18): ADCY5 ATP1A2 ATP1A3 ATP7A CHD2 DNM2 ERCC8 GDAP1 MECP2 PDHA1 PURA PYCR2 SLC1A4 SLC2A1 SPAST TRIT1 UPF3B ZNHIT3
